Paper: PMC8814034
Gene lists read by software from the paper's tables and supplementary files (Rummagene). Names were converted to human gene symbols, whatever the organism studied; row order is not kept.

Column: 41467_2022_28315_MOESM6_ESM.xlsx-Supplementary_data_3-gene
Caption: Supplementary Dataset 3
Genes (1543): ABCA1 ABCA6 ABCC4 ABCG1 ABHD17A ABHD5 ABLIM1 ABRACL ACAP2 ACIN1 ACO1 ACP5 ACTN1 ACTR2 ADA ADA2 ADAM17 ADAM19 ADAMDEC1 ADAMTSL4 ADAP2 ADAR ADCK2 ADGRA2 ADGRG5 ADIPOR2 AFTPH AGFG1 AGTRAP AHI1 AHNAK AHR AIF1 AIM2 AKAP9 AKR1A1 AKR1B1 AKR7A2 ALCAM ALDH1A1 ALDH2 ALDH3B1 ALDH9A1 ALDOA ALOX5 ALOX5AP AMIGO2 ANKRD11 ANKRD12 ANKRD13A ANKRD28 ANPEP ANXA1 ANXA2 ANXA4 ANXA5 ANXA7 AP1B1 AP1S2 AP2S1 APIP APLP2 APOBEC3G APOBEC3H APOC1 APOC2 APOC4 APOD APOE APOL2 APOL6 APP AQP3 ARAP2 ARF4 ARFGAP3 ARGLU1 ARHGAP15 ARHGAP17 ARHGAP18 ARHGAP24 ARHGEF28 ARID1A ARID3A ARID5B ARL6IP1 ARL8B ARMCX3 ARPC3 ARPC5 ARPC5L ARRB1 ASAH1 ASH1L ATF4 ATF5 ATF7IP ATOSA ATOX1 ATP1B3 ATP2A3 ATP2B4 ATP5F1B ATP6AP1 ATP6AP2 ATP6V0A1 ATP6V0B ATP6V0C ATP6V0D1 ATP6V1A ATP6V1B2 ATP6V1F ATRX AURKAIP1 AWAT2 AXL B2M B3GNT5 B4GALT3 BANK1 BASP1 BATF BATF3 BAZ1A BAZ2A BAZ2B BCL11B BCL2 BCL2A1 BCL2L11 BCL7A BDP1 BEX1 BEX3 BHLHA15 BHLHE41 BICD2 BID BIRC3 BLK BLNK BLOC1S1 BLOC1S2 BLOC1S6 BLVRA BLVRB BMP2K BMPR2 BPTF BRI3 BSG BST2 BTBD3 BTF3 BTG2 BTK BTLA C1QA C1QB C1QC C2 C3AR1 C5AR1 CACNB4 CADM1 CALM2 CALM3 CALR CAMK4 CAMLG CAMP CAP1 CAPG CAPZA2 CARD16 CARS1 CASP12 CASP3 CAST CAT CBFA2T3 CBLB CCDC125 CCDC167 CCDC50 CCDC6 CCDC88A CCL15 CCL4L1 CCL5 CCND2 CCR10 CD101 CD14 CD151 CD160 CD163 CD164 CD177 CD19 CD1C CD1D CD2 CD22 CD247 CD300LF CD302 CD36 CD37 CD38 CD3D CD3E CD3G CD4 CD40 CD47 CD52 CD53 CD55 CD59 CD6 CD63 CD68 CD69 CD7 CD72 CD74 CD79A CD79B CD81 CD83 CD8A CD8B CDA CDC42BPB CDC42EP3 CDH1 CDIPT CDKN1A CDV3 CEACAM3 CEBPA CEBPB CELF1 CENPM CEP170 CEP350 CEPT1 CERS6 CFD CGA CGNL1 CHCHD10 CHCHD6 CHD3 CHD4 CHD7 CHD9 CHI3L1 CHIT1 CHMP4B CHMP5 CIMAP1B CIRSR CISH CITED2 CKS1B CKS2 CLDND1 CLEC12A CLEC2B CLEC4A CLEC4E CLEC5A CLEC7A CLIC4 CLINT1 CLPTM1L CLTA CLTC CMTM7 CNN2 CNOT2 CNP CNPY2 CNPY3 COA1 COLEC12 COLGALT1 COMMD3 COPRS CORO1B CORO1C COTL1 COX16 COX20 COX6C COX7A1 CPEB4 CPM CPQ CPVL CR2 CREB3L2 CREG1 CRELD2 CREM CRIP1 CRYBG3 CS CSF1 CSF1R CSF2RB CSK CSNK1G3 CSRNP1 CST3 CST7 CSTA CSTB CTBP2 CTLA4 CTNNA1 CTNND1 CTSA CTSB CTSC CTSH CTSL CTSS CTSW CTSZ CUL9 CXCL16 CYBB CYFIP1 CYFIP2 CYP27A1 CYRIB CYSTM1 DAB2 DAD1 DAPK1 DAPP1 DBI DBNDD2 DBNL DCAF6 DCTN3 DDHD1 DDIT4 DDOST DDRGK1 DDX24 DDX46 DDX60 DDX60L DENND2D DENND4C DENND5A DENND5B DEPP1 DERL2 DERL3 DGKA DGKD DHCR24 DHRS1 DHX58 DMAC1 DMXL2 DNAJA1 DNAJB1 DNAJB11 DNAJC1 DNAJC3 DNASE2 DOK3 DPP4 DPYD DRAM2 DRAP1 DST DSTN DTNBP1 DTX3L DUSP1 DUSP2 DUSP4 DUSP5 DUSP6 DYNLT1 EAF2 EBF1 EDEM1 EEF1A1 EEF1B2 EFHD2 EGR2 EHBP1L1 EIF2AK2 EIF2AK3 EIF3L EIF4A1 EIF4EBP1 EIF4G3 ELL2 EMB EMILIN2 ENO3 ENSA EOMES EPHB6 EPRS1 EPSTI1 ERAP2 ERGIC1 ERGIC2 ERGIC3 ERLEC1 ETFB ETHE1 ETS1 ETS2 EVI2B EVL EXOC5 EZR F11R FABP4 FABP5 FAM3C FAM53B FAM89A FAM89B FAS FBH1 FBXW11 FCER1G FCGR1A FCGR2B FCHO2 FCHSD2 FCMR FCRL1 FCRL3 FCRL5 FCRLA FDX1 FFAR4 FGD4 FGFR1OP2 FGR FHL1 FKBP11 FKBP1A FKBP2 FKBP5 FLNA FLT3LG FLVCR2 FMNL2 FMNL3 FN1 FNBP1 FNDC3B FOS FOXN2 FOXO1 FOXP3 FPR1 FRMD4A FTH1 FTL FUCA1 FUOM FURIN FYB1 G0S2 G6PD GABARAP GALNT1 GALNT12 GAPT GAS7 GATA3 GCA GCC2 GDI2 GGA2 GIMAP4 GIMAP6 GIMAP7 GIPC2 GLCCI1 GLIPR2 GLMP GLRX GLS GLUL GMFG GMPPB GNAI2 GNG10 GNG7 GNLY GNPTAB GNS GOLGA4 GOLGB1 GPAM GPC1 GPCPD1 GPD1L GPNMB GPR155 GPR162 GPR183 GPR34 GPR65 GPRIN3 GPSM3 GPX1 GPX4 GRB2 GRK3 GRK4 GRN GSAP GSN GSTO1 GSTP1 GTF2I GYPC GZMA GZMB GZMH GZMK GZMM HADHB HBEGF HBS1L HCK HCLS1 HCST HECA HELZ2 HERC1 HERC5 HERC6 HERPUD1 HEXA HEXB HHEX HIF1A HIP1 HIP1R HIPK2 HIVEP1 HK2 HK3 HM13 HMGA1 HMGN2 HMGN3 HMOX2 HNRNPA2B1 HNRNPC HNRNPU HOPX HP1BP3 HSBP1 HSD17B4 HSH2D HSP90AA1 HSP90B1 HSPA4 HSPA5 HSPD1 HSPH1 HUWE1 HVCN1 ICAM2 ICOS ID2 ID3 IDH1 IDH2 IER2 IFI16 IFI27 IFI30 IFI44 IFI6 IFIH1 IFIT1 IFIT2 IFIT3 IFNAR1 IFNGR1 IFNGR2 IGF1 IGFLR1 IGSF6 IKZF2 IKZF3 IL10RB IL13RA1 IL17D IL1RN IL27RA IL2RA IL2RG IL33R IL6R IL6ST IL7R INKA1 INPP4B INPP5D INPP5F INSR IPCEF1 IQCB1 IQGAP1 IQGAP2 IQSEC1 IRAG2 IRAK1 IRAK3 IRF1 IRF2BPL IRF5 IRF7 IRF8 IRF9 IRS2 ISG15 ISG20 ITGA4 ITGA6 ITGAM ITGAV ITGAX ITGB1 ITGB7 ITM2A ITM2B ITM2C ITPK1 ITPR2 ITPR3 IVNS1ABP JAG1 JARID2 JCHAIN JMJD1C JOSD2 JPT1 JUN JUNB KAT2A KAT6A KATNBL1 KCNA3 KCNMB1 KCTD12 KDELR1 KDELR2 KDM4B KIAA0040 KLF2 KLF4 KLF6 KLHDC3 KLHDC8B KLHL24 KLRB1 KLRC1 KLRC2 KLRD1 KLRG1 KLRK1 KMT2A KMT5A KRT18 LACTB LAG3 LAMP1 LAMTOR1 LAMTOR2 LAMTOR4 LAP3 LARP1B LAT LAT2 LBHD2 LCOR LCP1 LDHA LEPROT LGALS3 LGALS3BP LGALS8 LGMN LILRA4 LILRA5 LILRB3 LIMA1 LIMCH1 LIMD2 LIMS1 LIPA LITAF LMAN1 LMNA LMO2 LONRF3 LPAR6 LPGAT1 LPL LPP LPXN LRP1 LRPAP1 LRRC25 LRRFIP1 LRRK2 LSM6 LSP1 LST1 LTA4H LTB LTB4R LY75 LY86 LYAR LYL1 LYN LYRM4 LYZ M6PR MACF1 MACROH2A1 MAF MAFB MAGED2 MAGT1 MALT1 MAN1B1 MAN1C1 MAN2A1 MAN2B1 MANEA MANF MAP3K1 MAP3K2 MAP3K8 MAP4 MAP4K1 MAP7D3 MARCKS MARCO MATK MBD2 MBNL2 MBTD1 MCEMP1 MCL1 MCM7 MCTS1 MDFIC MDM2 MED13L MEF2A MEF2B MEF2C MFGE8 MFHAS1 MGLL MGST1 MGST2 MGST3 MIDEAS MILR1 MINK1 MITF MKNK2 MLEC MLF2 MMD MMP19 MNDA MOB1A MOCOS MPC2 MPEG1 MPP1 MPZL1 MRC1 MRPL33 MRPS15 MRPS21 MS4A1 MS4A7 MSI2 MSR1 MT-ATP6 MT-ATP8 MT-CO1 MT-CO2 MT-CO3 MT-ND1 MT-ND2 MT-ND3 MT-ND4 MT-ND4L MT-ND6 MT2A MTCH2 MTHFD1L MTHFD2 MTHFS MTPN MX1 MX2 MXD4 MYADM MYCBP2 MYDGF MYOF MZB1 N4BP1 N4BP2L2 NAAA NABP1 NACA NACC2 NAGK NAP1L1 NAPA NARS2 NBDY NCAM1 NCEH1 NCF1 NCF2 NCF4 NCKAP1L NCOA3 NCOA4 NCOA7 NDFIP2 NDUFA13 NDUFS8 NECAP2 NET1 NFAT5 NFATC1 NFE2L1 NFE2L2 NFKB1 NFKBIA NFKBIZ NIN NIPBL NKG7 NLRC5 NME2 NMI NPC2 NPM1 NPTN NQO2 NR3C1 NRIP1 NRP2 NSA2 NT5C NT5C3A NTMT1 NUAK2 NUCB1 NUCKS1 NUCLEOLIN NUDT16 NUDT4 NUDT5 NUP210 NUPR1 OAS1 OAS2 OASL OAZ1 ODAD3 OGFRL1 OGT OLR1 ORMDL3 OS9 OSBPL11 OSBPL1A OSBPL8 OSCAR OSTC OTUD5 OXR1 P2RY13 PABPC1 PABPC4 PAFAH1B1 PAG1 PAIP1 PAIP2 PAK1 PALM2AKAP2 PAQR8 PARP1 PARP12 PARP14 PARP8 PAX5 PBXIP1 PCED1B PCM1 PCYOX1 PDCD4 PDCL PDE4B PDE7A PDGFC PDIA4 PDIA6 PDLIM1 PECAM1 PELI1 PEPD PFDN2 PFDN6 PFKFB3 PGD PHACTR1 PHACTR2 PHC3 PHF11 PHGDH PHKG2 PHLDA2 PHLDA3 PHPT1 PI4K2A PIAS2 PIK3AP1 PIKFYVE PILRA PITPNA PITPNC1 PJA2 PKIG PKM PLA2G15 PLAAT3 PLAAT4 PLAC8 PLAUR PLCG2 PLD3 PLEC PLEK PLEKHA2 PLEKHB2 PLEKHF2 PLEKHG1 PLEKHJ1 PLEKHO1 PLSCR1 PLTP PLXDC2 PMEPA1 PMPCB PNISR PNOC PNPLA2 PNPLA6 PNRC2 POLD4 POMP POR POU2F2 PPARG PPDPF PPIB PPP1CC PPP1R10 PPP1R14B PPP1R16B PPP2R5E PPP3CC PPP6R1 PPT1 PRAG1 PRAP1 PRCP PRDM1 PRDM2 PRDX1 PRDX5 PRDX6 PRELID1 PRF1 PRKAR2B PRKCB PRKCD PRNP PROS1 PRP4K PRR13 PRRC2A PRRC2C PRSS57 PSAP PSAT1 PSIP1 PSMA2 PSMA6 PSMB10 PSMB5 PSMB8 PSMB9 PSME1 PSME2 PTAFR PTGDS PTMS PTP4A1 PTPN1 PTPN12 PTPN6 PTPN7 PTPRC PTTG1 PXK PYCARD PYGL QKI QSOX1 RAB11FIP1 RAB13 RAB1A RAB24 RAB30 RAB31 RAB32 RAB7A RABAC1 RABGAP1L RAC1 RAC2 RALGPS2 RAP1A RAPGEF1 RAPGEF2 RAPH1 RARA RASGRP1 RASGRP2 RASGRP3 RASSF1 RASSF2 RASSF3 RASSF4 RB1 RBIS RBM17 RBM3 RBM47 RCC1 RCSD1 RDX REEP3 REL RELB RENBP REPIN1 RESF1 REST RETN REXO2 RGCC RGL2 RGS1 RGS10 RGS16 RGS19 RHBDD2 RHOG RHOQ RIGI RILPL2 RLIM RMDN3 RNASE2 RNASE6 RNASEK RNASET2 RNF126 RNF13 RNF130 RNF145 RNF19A RNF213 RNFT1 RORA RPL10A RPL11 RPL13 RPL13A RPL14 RPL15 RPL21 RPL22L1 RPL23 RPL23A RPL26 RPL27A RPL28 RPL29 RPL3 RPL31 RPL32 RPL34 RPL35 RPL36 RPL36AL RPL38 RPL39 RPL7 RPL9 RPLP0 RPN1 RPN2 RPS11 RPS14 RPS15 RPS15A RPS17 RPS18 RPS19 RPS2 RPS20 RPS24 RPS25 RPS27 RPS27A RPS27L RPS29 RPS3 RPS4X RPS4Y1 RPSA RRAGD RRBP1 RTN3 RTN4 RUBCNL RUFY3 RUNX1 S100A1 S100A10 S100A13 S100A2 S100A4 S100A6 S100A9 SAMD9 SAMD9L SAMHD1 SAR1A SAR1B SASH1 SASH3 SAT1 SAT2 SCAMP4 SCARB2 SCD SCGB3A1 SCP2 SCPEP1 SDAD1 SDC2 SDCBP SDCCAG8 SDF4 SEC11C SEC14L1 SEC24A SEC24D SEC61A1 SEC61B SEC61G SEL1L SEL1L3 SELENOK SELENOP SELENOS SELENOT SEM1 SEMA4A SEMA7A SEPTIN11 SERF2 SERP1 SERPINA1 SERPINB1 SERPINB6 SERPINB9 SERPINE1 SESN3 SETD2 SETDB2 SF3B1 SFT2D1 SGK1 SGMS1 SGMS2 SH2B2 SH2B3 SH2D2A SH3BGRL SH3BGRL3 SH3BP2 SH3BP5 SH3KBP1 SHISA5 SHISAL2A SHMT2 SHOC2 SHTN1 SIGLEC1 SIGLEC11 SINHCAF SIPA1 SIRPA SIRPB2 SKAP2 SKIL SLA SLAMF1 SLAMF6 SLAMF7 SLAMF9 SLC11A1 SLC15A2 SLC15A3 SLC25A36 SLC29A1 SLC36A4 SLC38A5 SLC39A7 SLC43A2 SLC44A1 SLC47A1 SLC4A7 SLC6A6 SLC7A5 SLC7A7 SLC9A9 SLCO2B1 SLFN5 SMAP2 SMARCA5 SMC6 SMCHD1 SMIM14 SMIM30 SNX10 SNX2 SNX24 SNX29 SNX3 SNX5 SOAT1 SOCS1 SOD2 SORT1 SOS1 SOX5 SP100 SP110 SP140 SP140L SPAG1 SPAG9 SPATS2 SPATS2L SPCS1 SPCS2 SPCS3 SPEN SPI1 SPINK2 SPINT1 SPNS1 SPOCK2 SQLE SQSTM1 SREBF2 SRGN SRM SRP54 SRP72 SRPRB SRRM2 SSPN SSR2 SSR3 SSR4 ST6GALNAC4 STAC3 STAP1 STARD3NL STARD7 STAT1 STIM2 STING1 STK17A STK17B STMND1 STOM STT3A STX12 STX4 STX7 STXBP2 SUB1 SUCLG2 SUCNR1 SUMF1 SUMO2 SUMO3 SWAP70 SYK SYNE2 SYNGR2 SYPL1 SYTL2 SYVN1 TAB2 TAF10 TAF1D TAGLN2 TALDO1 TAP1 TAX1BP1 TBC1D9 TCEAL8 TCEAL9 TCF3 TCF4 TCF7 TCF7L2 TCIRG1 TECR TENT5C TERF2 TFEB TFEC TGFBI TGFBR2 TGM2 TGOLN2 THOC7 THY1 TIGIT TIMP1 TIMP2 TIPE2 TKT TLK1 TLN1 TLR1 TLR10 TLR2 TLR4 TLR7 TM6SF1 TM9SF3 TMBIM1 TMBIM6 TMED3 TMED4 TMED8 TMED9 TMEM120A TMEM121 TMEM131 TMEM131L TMEM150B TMEM154 TMEM243 TMEM263 TMEM273 TMEM86A TMOD3 TMPO TMSB10 TMSB4X TNFAIP3 TNFRSF13B TNFRSF17 TNFRSF18 TNFRSF1B TNFRSF21 TNFRSF25 TNFRSF4 TNFSF10 TNFSF13 TNFSF13B TNNI2 TNRC6A TOB1 TOMM7 TOP1 TP53I13 TP53INP1 TPD52 TPM3 TPP1 TPR TPST2 TPT1 TRA2B TRABD TRAF3 TRAK1 TRAM1 TRAM2 TRAPPC5 TREM1 TRIB1 TRIM22 TRIM25 TRIM38 TRPS1 TRPV2 TSPAN14 TSPAN3 TSPO TTC14 TTC3 TTC39B TTF1 TUBA1B TUBB2B TUBB6 TULP4 TUT4 TXN TXN2 TXNDC11 TXNDC17 TXNDC5 TXNIP TYROBP UBA5 UBASH3B UBB UBC UBE2E2 UBE2J1 UBE2K UBE2L6 UCP2 UHMK1 UNC119 UNC93B1 UPF3A UQCR11 USP15 USP18 USP22 USP36 UTP3 UVRAG VAMP3 VAMP5 VAMP8 VAPA VASP VAT1 VDAC1 VEGFB VIM VMO1 VMP1 VOPP1 VPREB3 VPS13C WASF2 WASHC4 WDFY1 WDFY3 WDFY4 WLS WTAP XBP1 XRN1 YBX1 YBX3 YPEL3 YPEL5 YWHAE YWHAG YWHAH YWHAZ ZBTB38 ZC2HC1A ZC3H13 ZC3HAV1 ZDHHC3 ZEB2 ZFAND5 ZFAND6 ZFHX3 ZFP36 ZFP36L1 ZFYVE16 ZFYVE26 ZMAT3 ZMIZ1 ZMYND8 ZNF292 ZNF395 ZNF445 ZNF581 ZNF644 ZNF683 ZNF704 ZNF770 ZNFX1 ZP3 ZYX

Column: 41467_2022_28315_MOESM5_ESM.xlsx-Supplementary_data_2-gene
Caption: Supplementary Dataset 2
Genes (2382): ABCA1 ABCA2 ABCA6 ABCC1 ABCC3 ABCC4 ABCC5 ABCG1 ABHD12 ABHD16A ABHD5 ABI1 ABI3 ABLIM1 ABRACL ACAP1 ACAT2 ACER3 ACLY ACOT7 ACOT9 ACP5 ACSBG1 ACSL4 ACTB ACTG1 ACTR3 ACYP1 ADA ADA2 ADAM15 ADAM17 ADAM19 ADAM22 ADAM8 ADAMDEC1 ADAP2 ADAR ADCY3 ADCYAP1 ADD3 ADGRE5 ADGRG5 ADORA2A ADRB1 ADSS1 AFDN AFF3 AGAP1 AGFG1 AGO2 AHCYL2 AHI1 AHNAK AHNAK2 AHR AIF1 AIMP1 AIP AIRE AKAP13 AKAP9 AKIRIN1 AKNA ALAS1 ALCAM ALDH1A1 ALDH2 ALDH9A1 ALDOC ALG5 ALKBH5 ALOX5 ALOX5AP ALPK2 AMD1 AMIGO2 ANKDD1B ANKRD10 ANKRD11 ANKRD12 ANKRD22 ANKRD27 ANKRD28 ANKRD33B ANKRD44 ANKRD9 ANKZF1 ANP32E ANPEP ANTXR2 ANXA1 ANXA4 ANXA6 AP1S2 AP1S3 APAF1 APEX1 APOBEC3A APOBEC3C APOBEC3H APOC1 APOC2 APOC4 APOE APOL2 APOL6 APP APPL1 AQP3 ARAP2 ARF6 ARGLU1 ARHGAP17 ARHGAP18 ARHGAP22 ARHGAP24 ARHGAP25 ARHGAP27 ARHGAP4 ARHGAP45 ARHGAP5 ARHGDIB ARHGEF12 ARHGEF28 ARHGEF3 ARHGEF6 ARID1A ARID1B ARID2 ARID3A ARID4A ARID4B ARID5A ARID5B ARL4C ARL5A ARL6IP5 ARMCX3 ARPC3 ARPC4 ARPC5L ARPIN ASAH1 ASAP1 ASF1A ATAD2B ATF3 ATF4 ATF5 ATF7IP ATG12 ATG3 ATL2 ATOX1 ATP13A2 ATP2A3 ATP2B1 ATP2B4 ATP5MC2 ATP5MG ATP6V0A1 ATP6V0A2 ATP6V1B2 ATP6V1F ATP6V1G1 ATP8A1 ATP8B2 ATXN1 ATXN7 AUP1 AWAT2 AXL AZU1 B2M B3GNT2 B3GNT5 B4GALT1 BACE2 BAIAP2 BANP BASP1 BATF BATF3 BAZ1A BAZ2B BBX BCAS4 BCAT1 BCL11A BCL11B BCL2 BCL2A1 BCL2L11 BCL2L14 BCL3 BCL6 BCL7A BCL9L BEX1 BEX2 BEX3 BEX4 BHLHE23 BHLHE40 BICD2 BID BIN1 BIRC2 BIRC3 BLK BLNK BLOC1S6 BLVRB BMP2K BMPR1A BMPR2 BRAT1 BRD2 BRD3 BRD9 BRI3 BSG BST2 BTBD3 BTBD7 BTF3 BTG1 BTG2 BTG3 BTK BUB3 C1QA C1QB C1QC C2 C3 C5AR1 CABIN1 CACNB4 CACUL1 CADM1 CALCOCO2 CALCRL CALHM6 CALM1 CALM3 CALR CAMK1D CAMK4 CAMP CARD11 CARD16 CARD19 CARHSP1 CASP3 CAVIN1 CBFA2T3 CBFB CBLB CBX4 CBX6 CCDC107 CCDC12 CCDC186 CCDC28B CCDC50 CCDC57 CCDC69 CCDC82 CCDC85B CCDC88A CCDC88B CCDC92 CCDC9B CCL15 CCL17 CCL18 CCL22 CCL4L1 CCL5 CCM2 CCND1 CCND2 CCNDBP1 CCNG2 CCNI CCNL1 CCR1 CCSER2 CD101 CD14 CD163 CD164 CD177 CD1A CD1C CD1D CD2 CD200 CD22 CD226 CD247 CD274 CD2AP CD300C CD302 CD33 CD36 CD37 CD38 CD3D CD3E CD3G CD4 CD40 CD44 CD46 CD47 CD48 CD52 CD59 CD6 CD63 CD68 CD69 CD74 CD79A CD82 CD83 CD84 CD86 CD8A CD8B CD93 CDC37 CDC42 CDC42BPB CDC42SE2 CDC5L CDH1 CDH15 CDK11B CDK17 CDK2AP1 CDK2AP2 CDK4 CDK5R1 CDK6 CDKN1A CDKN1B CDKN1C CDKN2C CDKN2D CDV3 CEBPA CEBPB CEBPD CELF1 CELF2 CENPC CEP170 CEP19 CEP350 CERS2 CETN2 CFAP36 CFD CFLAR CFP CGNL1 CHCHD6 CHD2 CHD3 CHD7 CHD9 CHI3L1 CHIT1 CHML CHN2 CHRNB1 CHST10 CHST11 CHST12 CHST2 CHSY1 CHTOP CHURC1 CIB2 CIC CIITA CIMAP1B CIRBP CIRSR CISD3 CISH CITED2 CKB CKLF CKS2 CLCN5 CLCN7 CLDND1 CLEC12A CLEC2B CLEC4E CLEC9A CLIC2 CLK1 CLNK CLU CMA1 CMAS CMKLR1 CMPK2 CMTM2 CNBP CNIH1 CNN2 CNOT8 CNP CNPY3 CNST COBLL1 COMMD3 COMMD6 COMT COPZ1 COPZ2 CORO1A COTL1 COX20 COX6C COX7A1 CPA3 CPEB4 CPM CPNE1 CPVL CRBN CREB3L2 CREB5 CREG1 CREM CRIP1 CRYBG1 CRYBG3 CSAD CSF1 CSF1R CSF2RB CSF3R CSGALNACT1 CSGALNACT2 CSK CSNK1G2 CSNK1G3 CSNK2A1 CSNK2A2 CSNK2B CSRNP1 CSRP1 CST3 CST7 CSTA CSTB CTSB CTSC CTSH CTSK CTSL CTSS CTSZ CTTNBP2 CTTNBP2NL CUL1 CUX1 CUX2 CWF19L2 CXCL11 CXCL8 CXCL9 CXXC5 CYB5A CYBB CYBRD1 CYC1 CYFIP2 CYLD CYP27A1 CYRIA CYTH4 CYTIP CZIB DAB2 DAPP1 DBI DBNL DCAF11 DCTN3 DDA1 DDAH2 DDHD1 DDIT3 DDIT4 DDOST DDRGK1 DDT DDX17 DDX39A DDX3X DDX3Y DDX5 DDX60 DDX60L DEGS1 DEK DENND1B DENND4A DENND4C DENND5A DERL3 DGKZ DHCR24 DHCR7 DHRS3 DHRS7 DHRS9 DHX58 DIPK2A DLG3 DLGAP4 DMAP1 DMXL2 DNAJA1 DNAJA4 DNAJB1 DNAJB11 DNAJC1 DNAJC15 DNAJC19 DNAJC21 DNAJC3 DNAJC7 DNASE1L3 DNASE2 DNLZ DNMT1 DNPEP DOCK10 DOCK5 DOK7 DPEP2 DPP7 DPYSL2 DR1 DRAP1 DRC8 DSE DST DSTYK DTNBP1 DTX2 DTX3L DUSP1 DUSP10 DUSP2 DUSP4 DUSP5 DUSP6 DYNC1LI1 DYNC1LI2 DYNC2I2 DYNLL1 DYNLL2 DYNLRB1 DYNLT1 EBI3 EBP ECE1 ECHDC1 ECM1 EEF1A1 EEF1B2 EEF1D EEF1G EEF2 EEF2K EEFSEC EEIG1 EGR1 EGR2 EGR3 EIF1 EIF1B EIF2AK2 EIF2AK4 EIF2S2 EIF3E EIF3F EIF3G EIF3J EIF3K EIF4A2 EIF4E2 EIF4G3 ELF1 ELK3 ELK4 ELL2 ELOVL7 EMILIN2 EML4 EMP3 ENO2 ENO3 ENOX1 ENPP1 ENPP3 ENPP4 ENSA ENTPD3 EPB41L1 EPB41L3 EPDR1 EPHB1 EPS8 EPSTI1 ERAP2 ERCC6L2 EREG ERG28 ERGIC2 ERGIC3 ERN1 ERP29 ESAM ESYT1 ESYT2 ETHE1 ETS1 ETS2 ETV3 ETV5 ETV6 EVA1B EVI2A EVI2B EVL EWSR1 EXTL3 EZR F13A1 FAAP100 FABP4 FABP5 FADS1 FADS3 FAM111A FAM117A FAM174B FAM178B FANCE FANCL FAR2 FAS FAU FBL FBN2 FBRSL1 FBXO27 FBXO31 FBXW7 FCER1A FCER1G FCGR1A FCGR2B FCGRT FCHO1 FCHO2 FCHSD2 FCRL3 FCRL5 FCRLA FDFT1 FDPS FDX1 FDXR FER1L6 FERMT2 FES FFAR4 FGD4 FGFR1 FGFR1OP2 FGGY FGL2 FHL1 FHL3 FHOD1 FKBP2 FLI1 FLNA FLNB FLOT1 FLT3 FMN1 FMNL1 FMNL2 FMNL3 FN1 FNBP1 FNBP1L FNDC3B FNIP2 FOLR2 FOS FOSB FOXN2 FOXO1 FOXO3 FOXRED1 FPR3 FSCN1 FTL FUCA1 FUOM FURIN FUS FUT7 FXYD5 FYB1 FYN FZD1 G0S2 G3BP1 GABARAPL2 GADD45A GADD45B GAL GALC GALNT3 GALNT4 GAPDH GAS6 GASK1B GATA1 GATA2 GATAD2B GCA GCH1 GCNT2 GCSAML GDF15 GDI2 GFI1 GGT1 GIMAP1 GIMAP4 GIMAP5 GIMAP6 GIMAP7 GLCCI1 GLDN GLIPR1 GLIPR2 GLRX GLUL GMPPB GNA13 GNA15 GNAO1 GNAQ GNB1 GNB5 GNG2 GNG5 GNG7 GNGT2 GNLY GNPTAB GNS GOLGB1 GPAM GPATCH2L GPBP1 GPCPD1 GPNMB GPR132 GPR137B GPR155 GPR157 GPR171 GPR174 GPR183 GPR65 GPRIN3 GPSM3 GPX1 GPX4 GRAMD1B GRAMD2B GRAP2 GRB2 GRK2 GRN GSAP GSE1 GSN GSPT1 GSTM3 GSTP1 GTF2E2 GTF2I GTF3A GUCY1A1 GYPC GZMB GZMH GZMM H1-10 H1-3 H2AC20 H2AC6 H2BC12 HACD4 HAVCR2 HAX1 HBEGF HBS1L HCST HDC HDGF HELZ2 HERC5 HERC6 HERPUD1 HES1 HES4 HES6 HEXIM1 HHEX HIF1A HINT1 HINT2 HIP1 HIPK2 HIPK3 HIVEP1 HIVEP2 HLTF HM13 HMGA1 HMGB2 HMGCR HMGCS1 HMGN1 HMGN3 HMOX1 HNRNPA0 HNRNPA1 HNRNPA3 HNRNPC HNRNPDL HNRNPH1 HNRNPH3 HNRNPLL HNRNPU HOMER2 HOMER3 HOPX HOXB4 HOXB6 HP1BP3 HPGD HPS3 HRH2 HS3ST1 HS6ST1 HSBP1 HSD17B12 HSF1 HSH2D HSP90AA1 HSP90B1 HSPA1A HSPA5 HSPE1 HSPH1 HTR7 HYI ICAM4 ICOSLG ID1 ID2 ID3 IDH1 IDH2 IDH3A IDH3G IDI1 IDO1 IDS IER2 IER3 IER5 IER5L IFFO1 IFFO2 IFI16 IFI27 IFI27L2 IFI30 IFI44 IFI44L IFI6 IFIH1 IFIT1 IFIT2 IFIT3 IFIT5 IFNAR1 IFNGR2 IFT54 IGF1 IGFBP7 IGFLR1 IGSF6 IKZF1 IKZF2 IL10RA IL13RA1 IL15 IL18 IL18BP IL1B IL1RN IL2RA IL2RG IL33R IL3RA IL4I1 IL4R IL6R IL6ST IL7R ILK ING1 INHBA INKA1 INPP4A INPP4B INPP5D INPP5F INPPL1 INSIG1 INSM1 INTS6L INTS9 IP6K1 IPCEF1 IQGAP2 IRAG2 IRAK3 IRF1 IRF2BP2 IRF7 IRF8 IRS2 ISG15 ISG20 ITGA1 ITGA4 ITGA6 ITGA9 ITGAE ITGAX ITGB7 ITM2A ITM2B ITM2C ITPRID2 ITSN2 IVNS1ABP JADE2 JAG1 JAK1 JAK2 JAML JARID2 JCHAIN JMJD1C JTB JUN JUNB JUND KANK2 KANSL1 KAT2A KCNA3 KCNA5 KCNMA1 KCTD12 KCTD5 KDM2B KDM6B KDM7A KHDRBS1 KHDRBS3 KHK KIAA0040 KIF16B KIF20B KIF2A KIF3A KIT KLF10 KLF13 KLF2 KLF4 KLF5 KLF6 KLHDC2 KLHDC7B KLHDC8B KLHL24 KLHL5 KLHL6 KLRB1 KLRD1 KLRG1 KMT2A KMT2E KPNA4 KRAS KRR1 KRT23 KRTCAP2 KTN1 LACTB LAD1 LAG3 LAMP1 LAMP3 LANCL2 LAP3 LAPTM4A LAPTM5 LAT LAT2 LBHD2 LBR LCAT LCK LCOR LCP1 LCP2 LDB2 LENG1 LENG8 LEO1 LGALS3 LGALS3BP LGMN LHFPL2 LHPP LIF LILRA1 LILRA4 LILRB1 LILRB3 LIMA1 LIMCH1 LIMD1 LIMD2 LIMS1 LIPA LMF2 LMNA LMO4 LNPEP LONRF3 LPAR2 LPAR5 LPAR6 LPCAT2 LPGAT1 LPIN1 LPP LRATD1 LRP1 LRP11 LRP5 LRRC26 LRRC75B LRRFIP2 LRRK1 LSM1 LSM10 LSM2 LSM5 LSM6 LSM8 LSP1 LSR LST1 LTA4H LTB LTB4R LTBP4 LTC4S LTV1 LUC7L3 LXN LY6D LY75 LY86 LYL1 LYN LYZ MACO1 MAD2L2 MADD MAFB MAFF MAGED2 MAN2C1 MANF MAP1A MAP1LC3A MAP2K2 MAP2K6 MAP3K1 MAP3K14 MAP3K2 MAP3K3 MAP3K8 MAP4K1 MAP4K4 MAPK1 MAPK6 MAPKAPK2 MAPRE1 MARCKS MARCKSL1 MARCO MAZ MBD2 MBNL1 MBOAT7 MCC MCEE MCEMP1 MCL1 MCM7 MCOLN2 MDM4 MEAF6 MED13L MED23 MEF2A MEF2C MEF2D MEIS2 METRNL METTL9 MFSD12 MGAT1 MGAT4A MGAT4B MGME1 MGST1 MGST3 MID1IP1 MIDN MIIP MILR1 MINDY2 MINK1 MITF MLEC MLLT3 MLLT6 MLPH MLXIP MMP17 MMP2 MMP25 MNDA MOB1A MOB2 MOCOS MPC2 MPEG1 MPHOSPH10 MPHOSPH8 MPP1 MPZL2 MRC1 MRPL21 MRPL40 MRPL52 MRTFA MS4A2 MSI2 MSMO1 MSR1 MT-ATP6 MT-ATP8 MT-CO1 MT-CO2 MT-CO3 MT-CYB MT-ND1 MT-ND2 MT-ND3 MT-ND4 MT-ND4L MT-ND6 MT1E MT1M MT1X MT2A MTG1 MTHFD1 MTHFD2 MTIF3 MTMR9 MTPN MTSS1 MVD MX1 MX2 MXD4 MXI1 MYADM MYB MYC MYL12A MYL6 MYLIP MYO1G MYO6 MYOF MZB1 N4BP1 N4BP2L1 NAA10 NAA25 NAAA NABP1 NACA NACC2 NADK NAE1 NAGA NAGK NAMPT NAP1L1 NAPA NARF NARS2 NATD1 NAV1 NAXE NBEAL2 NBN NCAM1 NCF1 NCOA1 NCOA3 NCOA7 NDFIP1 NDFIP2 NDRG1 NDST2 NDUFAF3 NDUFB11 NDUFB4 NDUFB6 NDUFV2 NECTIN2 NEGR1 NEK6 NEK7 NEMP1 NET1 NEURL3 NFAM1 NFAT5 NFATC2 NFATC3 NFE2L1 NFE2L2 NFIA NFKB1 NFKBIA NFKBIZ NGFR NGLY1 NHERF1 NHLRC2 NHSL3 NIBAN1 NIBAN2 NIBAN3 NINJ1 NIPA2 NKG7 NLRC3 NLRP3 NMB NME2 NME3 NMI NMS NMT1 NOP10 NOP53 NOP56 NOTCH1 NPC1 NPC2 NPM1 NPM3 NR1H3 NR3C1 NR4A1 NR4A2 NR4A3 NRDC NRIP1 NRP2 NSA2 NSDHL NSMCE1 NSMF NT5C NT5C2 NT5C3A NT5DC2 NTRK1 NUB1 NUCB2 NUCKS1 NUCLEOLIN NUDT16 NUDT22 NUDT4 NXPE3 OAS1 OAS2 OAS3 OASL ODAD3 OFD1 OGT OLFML3 OLR1 OPN3 ORAI1 OSBPL11 OSM OSTC OSTF1 OTUD1 OTULIN OTULINL OVCA2 OXA1L OXSM P2RX1 P2RY10 P2RY12 P2RY13 P2RY14 P2RY6 PA2G4 PABPC1 PABPC4 PADI2 PAFAH1B1 PAFAH1B3 PAFAH2 PAG1 PAIP1 PAK1 PAK3 PALLD PALM2AKAP2 PAM16 PAN2 PANK3 PAPSS2 PAQR6 PARP10 PARP12 PARP14 PARP15 PARP9 PATL1 PAXX PBX2 PCBD1 PCBP1 PCED1B PCGF5 PCMT1 PCNX1 PCNX4 PCP2 PCSK1N PDE1A PDE4A PDE4B PDE7A PDGFB PDIA3 PDIA6 PDLIM1 PDLIM2 PDRG1 PDXK PECAM1 PELI1 PER1 PFDN5 PFKL PFKP PFN1 PGAP4 PGBD5 PGM2 PHACTR2 PHB1 PHETA1 PHF1 PHF11 PHF21A PHF23 PHF5A PHIP PHLDA1 PHLDA2 PHLDA3 PI4K2B PIK3AP1 PIK3C2B PIK3CD PIK3CG PIK3R1 PIK3R6 PIM3 PIP4K2A PITPNA PITPNC1 PKIB PKN1 PLA2G2D PLA2G7 PLAAT3 PLAAT4 PLAC8 PLAGL1 PLAT PLAU PLBD1 PLCB2 PLCD1 PLCG2 PLCL1 PLD3 PLD4 PLEC PLEK PLEKHA2 PLEKHA5 PLEKHD1 PLEKHF2 PLEKHJ1 PLEKHO1 PLGRKT PLIN3 PLP2 PLPP3 PLTP PLXDC2 PLXNA2 PLXNB2 PLXNC1 PMAIP1 PMEPA1 PML PMP22 PNISR PNMA1 PNN PNOC PNRC1 PNRC2 PODXL POLB POLE4 POLR1F POLR2A POLR2D POU2F2 PPA1 PPARG PPDPF PPFIBP2 PPIB PPIG PPM1G PPM1J PPM1K PPP1R10 PPP1R12A PPP1R14A PPP1R14B PPP1R15A PPP1R15B PPP1R16B PPP1R18 PPP1R35 PPP2R5C PPP3CA PPP3CC PPP4C PQBP1 PRAM1 PRAP1 PRCP PRDM1 PRDM2 PRDM8 PRDX1 PRDX6 PREX1 PRKAG2 PRKAR2B PRKCB PRKCD PRKRA PRNP PROS1 PRPF38B PRPS2 PRRC2C PRSS35 PRSS57 PRXL2A PSAP PSD4 PSIP1 PSMA2 PSMA4 PSMA5 PSMA6 PSMB1 PSMB10 PSMB4 PSMB6 PSMB8 PSMB9 PSMC5 PSMD11 PSME1 PSME2 PSME4 PSMF1 PSTPIP1 PTAR1 PTBP3 PTCRA PTEN PTGDS PTGER3 PTGS1 PTGS2 PTK2B PTMA PTMS PTP4A1 PTP4A2 PTPN1 PTPN12 PTPN2 PTPN22 PTPRB PTPRC PTPRCAP PTPRE PTPRS PTRHD1 PTTG1IP PURB PWWP3A PXDC1 PYCARD QSOX1 R3HDM2 RAB10 RAB13 RAB15 RAB21 RAB27B RAB30 RAB31 RAB32 RAB34 RAB37 RAB44 RAB7B RAB8A RAB8B RAB9A RABAC1 RABGAP1L RAC1 RAC2 RACK1 RALA RALGDS RALY RAMP1 RAMP2 RAP2B RAPGEF2 RARA RARRES1 RASA2 RASA4B RASGEF1B RASGRP1 RASL10A RASL11A RASSF1 RASSF2 RASSF3 RASSF5 RB1 RBBP7 RBIS RBM17 RBM39 RBP4 RBPJ RBX1 RCC1 RCC2 RCSD1 REEP5 REL RELB RELL1 RELT REPIN1 REPS2 RER1 RERE RESF1 RETN RFLNB RFTN1 RFX3 RFXANK RGCC RGL1 RGL3 RGS1 RGS10 RGS13 RGS14 RGS18 RGS2 RHBDD2 RHEX RHOB RHOC RHOF RHOG RHOH RHOT2 RIGI RILPL2 RIPOR1 RIPOR2 RMDN3 RNASE6 RNASEH2B RNASEH2C RNASEK RNASET2 RNF11 RNF114 RNF126 RNF130 RNF144A RNF144B RNF145 RNF19B RNF213 RNF5 ROGDI RORA RPL10 RPL10A RPL11 RPL12 RPL13 RPL13A RPL14 RPL15 RPL17 RPL18 RPL19 RPL21 RPL22 RPL22L1 RPL23 RPL23A RPL24 RPL26 RPL27 RPL27A RPL29 RPL3 RPL30 RPL31 RPL32 RPL34 RPL35 RPL35A RPL36 RPL36AL RPL37 RPL38 RPL39 RPL41 RPL5 RPL6 RPL7 RPL7A RPL8 RPL9 RPLP1 RPLP2 RPS10 RPS11 RPS12 RPS13 RPS14 RPS15 RPS15A RPS16 RPS17 RPS18 RPS19 RPS2 RPS20 RPS21 RPS23 RPS24 RPS25 RPS26 RPS27 RPS27A RPS27L RPS28 RPS29 RPS3 RPS4X RPS4Y1 RPS4Y2 RPS5 RPS6KA4 RPS6KA5 RPS7 RPS8 RPS9 RPSA RRAD RRBP1 RREB1 RRP36 RSL24D1 RSRP1 RTCB RTF2 RTRAF RUBCNL RUFY3 RUNX2 RUNX3 RYBP S100A10 S100A11 S100A13 S100A4 S100A6 S100A8 S100A9 S100P S1PR1 SACM1L SAMD4A SAMD9 SAMD9L SAMHD1 SAP25 SAP30BP SARAF SASH1 SAT1 SATB1 SBF1 SC5D SCAPER SCARA3 SCARB2 SCCPDH SCD SCIMP SCIN SCML4 SCN1B SCN9A SCPEP1 SCRN2 SCT SDC3 SDF4 SDHB SEC11C SEC23IP SEC61B SEC61G SECISBP2 SECTM1 SEL1L3 SELENOK SELENOP SELENOS SELL SELPLG SEM1 SEMA4A SEMA4C SEMA4D SEMA5A SEMA7A SENP2 SENP6 SEPTIN1 SEPTIN10 SEPTIN6 SEPTIN7 SEPTIN8 SERINC2 SERINC5 SERP1 SERPINB1 SERPINB10 SERPINB6 SERPINB9 SERPINE1 SERPING1 SERPINI1 SERTAD2 SESN3 SET SETBP1 SF3B5 SFMBT2 SFRP4 SFSWAP SGK1 SGMS1 SGPL1 SGSM2 SGSM3 SGTA SH2B3 SH2D3C SH3BGRL3 SH3BP5 SH3KBP1 SHISA5 SHTN1 SIAH2 SIGLEC1 SIGLEC11 SIGLEC12 SIGLEC14 SIGLEC6 SIK1 SINHCAF SIPA1 SIPA1L2 SIVA1 SKAP1 SKIL SLA SLA2 SLAMF7 SLAMF8 SLAMF9 SLBP SLC11A1 SLC12A6 SLC12A7 SLC12A9 SLC15A4 SLC18A2 SLC1A4 SLC20A1 SLC24A3 SLC24A4 SLC25A3 SLC25A30 SLC25A4 SLC25A5 SLC2A1 SLC2A6 SLC2A8 SLC30A4 SLC35F1 SLC35F3 SLC38A1 SLC38A2 SLC38A5 SLC39A10 SLC39A3 SLC41A2 SLC43A3 SLC44A1 SLC44A2 SLC45A3 SLC46A3 SLC47A1 SLC4A7 SLC66A1 SLC66A2 SLC6A6 SLC7A5 SLC7A6 SLC8A1 SLC9A9 SLCO3A1 SLCO5A1 SLFN5 SLIRP SLK SMAD3 SMAD7 SMAP2 SMARCA1 SMARCA4 SMARCA5 SMC6 SMCHD1 SMDT1 SMG6 SMIM1 SMIM10L1 SMIM29 SMIM3 SMIM30 SMIM5 SMNDC1 SMPD1 SMPD2 SMPDL3A SMYD2 SNAP23 SNN SNRNP70 SNRPA1 SNRPB SNRPB2 SNRPD3 SNRPN SNTA1 SNX10 SNX11 SNX18 SNX24 SNX29 SNX9 SOCS1 SOD2 SORBS1 SORT1 SOWAHC SOX4 SP100 SP110 SPATA13 SPATS2L SPCS1 SPCS2 SPCS3 SPECC1 SPINK2 SPINT2 SPN SPNS1 SPOCK2 SPRED2 SPSB3 SPTBN5 SQLE SQOR SQSTM1 SREBF2 SREK1 SRGAP2 SRGN SRI SRP19 SRPRA SRSF10 SRSF11 SRSF2 SRSF5 SRSF7 SSBP4 SSH1 SSR2 SSR3 SSR4 ST14 ST3GAL1 ST3GAL4 ST3GAL5 ST6GALNAC4 ST8SIA1 ST8SIA4 ST8SIA6 STAB1 STAMBPL1 STAP1 STAT1 STAT2 STAT5A STK17A STK17B STK26 STK4 STMN3 STOM STRBP STX11 STX17 STX3 STX4 STXBP2 STXBP5 SUB1 SUCLG1 SUCNR1 SUGP2 SULF2 SUMO2 SURF4 SUSD1 SUSD3 SUZ12 SVBP SWAP70 SYAP1 SYNE1 SYNE2 SYNGR1 SYNGR2 SYNPO SYPL1 SYTL2 SYTL3 TAB2 TACC1 TAF10 TAF7 TAGAP TAGLN2 TAL1 TAMALIN TANC2 TANK TAOK3 TAP1 TAP2 TARS1 TBC1D1 TBC1D10A TBC1D10C TBC1D14 TBC1D4 TBC1D8 TBC1D9 TBCC TBL1X TBL1XR1 TCEAL9 TCF4 TCF7L2 TCIRG1 TECR TENT5A TENT5C TERF2IP TES TESC TESPA1 TET2 TEX14 TEX2 TFEC TFRC TGFBI TGFBR1 TGFBR3 TGM2 THBS1 THOC7 TIFAB TIGIT TIMM10B TIMP1 TIPARP TIPE3 TKT TLCD2 TLE3 TLE5 TLN1 TLR2 TLR4 TLR7 TLR9 TMA7 TMC4 TMED3 TMEM107 TMEM120A TMEM131 TMEM132A TMEM14C TMEM150B TMEM154 TMEM160 TMEM161A TMEM164 TMEM176A TMEM176B TMEM184B TMEM229B TMEM242 TMEM245 TMEM256 TMEM259 TMEM263 TMEM268 TMEM273 TMEM45A TMEM87B TMEM91 TMEM97 TMSB10 TMSB4X TNF TNFAIP3 TNFAIP8 TNFRSF1B TNFRSF4 TNFRSF8 TNFSF10 TNFSF12 TNFSF13B TNIP1 TNIP2 TNNI2 TNNT2 TNRC18 TNRC6B TNRC6C TNS1 TNS3 TOB1 TOMM20 TOMM7 TOP1 TP53BP1 TP53I13 TPD52L2 TPM1 TPM4 TPPP TPPP3 TPST2 TPT1 TRA2A TRA2B TRABD TRADD TRAF1 TRAF2 TRAF3IP3 TRAF4 TRAF5 TRAFD1 TRAM1 TRANK1 TRAPPC10 TRAPPC4 TREM1 TREM2 TREML1 TREML2 TRERF1 TRH TRIB1 TRIB2 TRIM14 TRIM22 TRIM24 TRIM25 TRIM28 TRIM38 TRIM47 TRIM5 TRIM8 TRIP10 TRIR TRMT112 TRPM2 TSC22D1 TSC22D2 TSC22D3 TSEN54 TSGA10IP TSPAN13 TSPAN2 TSPAN3 TSPAN33 TSPAN4 TSPYL2 TTC1 TTC24 TTC3 TTC39B TTC39C TUBA1A TUBA1B TUBB TUBB6 TVP23A TXN TXNDC15 TXNIP TXNRD1 TYROBP U2AF1 UBA5 UBA52 UBA7 UBAC2 UBALD2 UBASH3B UBB UBC UBE2D2 UBE2E1 UBE2E3 UBE2I UBE2J1 UBE2L6 UBE2Q2 UBE2V1 UBE2Z UBL3 UCP2 UFC1 UGCG UHRF1 ULK1 UNC119 UNC13D UNC93B1 UPK3A USF2 USP12 USP15 USP18 USP22 UVRAG VAMP5 VAMP8 VAPA VASH2 VCAN VCL VDAC2 VDAC3 VDR VEGFA VEGFB VGLL4 VIM VLDLR VMO1 VOPP1 VPS13C VPS26B VPS28 VRK2 VSIG4 VTI1A VWA5A VWA8 WARS1 WASF2 WBP1L WDFY4 WDR46 WIPF1 WLS WNT5A WTAP WWC3 XAF1 XPNPEP1 XRN1 XYLT1 YBX1 YBX3 YKT6 YPEL3 YPEL5 YWHAE YWHAH ZBTB10 ZBTB16 ZBTB18 ZBTB33 ZBTB38 ZBTB4 ZBTB46 ZC3H12A ZC3H13 ZCCHC2 ZDHHC17 ZDHHC21 ZEB1 ZFAND2A ZFP36 ZFP36L1 ZFP36L2 ZFP90 ZFP91 ZFYVE16 ZMIZ2 ZNF106 ZNF267 ZNF276 ZNF366 ZNF385A ZNF385C ZNF395 ZNF428 ZNF581 ZNF655 ZNF704 ZNF706 ZNFX1 ZNRD2 ZNRF1 ZNRF2 ZRANB1 ZRANB2 ZSCAN18
